Source: Rummagene, which extracts columns of genes from supplementary tables. Genes are given as human symbols even where the study used another organism, and not in the table's order.

Genes (5): CCN2, CNN1, TAGLN, GAPDH, ACTA2
Column: v1.xml-Table_1-Gene_name

Paper: PMC5701866
